Paper: PMC10622704
Source: Rummagene, which extracts columns of genes from supplementary tables. Genes are given as human symbols even where the study used another organism, and not in the table's order.

Column: mmc1.docx-3-Supplementary_Table_S4_Summary_of_CRGs_symbol
Caption: Multimedia component 1
Genes (20): AOC3 ATOX1 ATP7A ATP7B CCL8 CCS CD274 CDKN2A COA6 COX11 COX17 CP DBH DLAT DLD FDX1 GLS H3C1 LIAS LIPT1

Column: mmc1.docx-3-Supplementary_Table_S4_Summary_of_CRGs_symbol_1
Caption: Multimedia component 1
Genes (20): LOXL2 MAP2K1 MAP2K2 MT-CO1 MT-CO2 MT1A MT1B MT1E MT1F MT1G MT1H MT1M MT1X MT2A MTF1 PDE3B PDHA1 PDHB PDK1 SCO1

Column: mmc1.docx-3-Supplementary_Table_S4_Summary_of_CRGs_symbol_2
Caption: Multimedia component 1
Genes (19): DBT DLST GCSH LIPT2 NFE2L2 NLRP3 SCO2 SLC25A3 SLC31A1 SLC31A2 SOD1 TYR UBE2D1 UBE2D2 UBE2D3 UBE2D4 ULK1 ULK2 VEGFA

Column: mmc1.docx-4-Supplementary_Table_S5_Summary_of_primer_sequences
Caption: Multimedia component 1
Genes (7): AOC3 ATP7B GAPDH IL6 MT1M MTF1 NLRP3

Column: mmc1.docx-5-Supplementary_Table_S6_Details_of_5_A-CRGs
Caption: Multimedia component 1
Genes (5): AOC3 ATP7B MT1M MTF1 NLRP3
